Paper: PMC9468088
Source: Rummagene, which extracts columns of genes from supplementary tables. Genes are given as human symbols even where the study used another organism, and not in the table's order.

Column: 401_2022_Article_2475.nxml--Gene
Caption: Sets of gene-specific primers used were as follows in Table **1**  Oligonucleotide primers for PCR analysisForward primer (5′–3′)GAPDHHPRTTBPu/sXBP1uXBP1sXBP1tXBP1GRP94GRP78CHOPGADD34EDEM1
Genes (8): DDIT3, EDEM1, GAPDH, HPRT1, HSP90B1, HSPA5, PPP1R15A, TBP
